Source: Rummagene, which extracts columns of genes from supplementary tables. Genes are given as human symbols even where the study used another organism, and not in the table's order.

Genes (9): MT2A, TYMS, CTLA4, LTA, STMN1, NKG7, ADGRG1, LAG3, MKI67
Column: EMS194149-supplement-Supplementary_material.pdf-3-B

Genes (5): PLAAT4, ANXA1, DUSP1, PIK3IP1, GIMAP7
Column: EMS194149-supplement-Supplementary_material.pdf-3-C

Paper: PMC7615662
